Paper: PMC11578385
Gene lists read by software from the paper's tables and supplementary files (Rummagene). Names were converted to human gene symbols, whatever the organism studied; row order is not kept.

Column: ADVS-11-2402242-s001.csv--CD8_Tem
Genes (98): NKG7, CCSER2, TPRG1, LEPROTL1, CD3E, RPS25, PIK3R1, PYHIN1, BTG1, GIMAP5, RNF125, NFATC2, GZMK, ENC1, LGR6, TERF2IP, GZMM, THEMIS, ITGB2, YPEL5, KLRG1, SYTL3, TRAT1, CMC1, F2R, LYAR, RPL23A, DTHD1, CLEC2B, FYN, CEMIP2, RPS29, PARP8, UBE2S, ARHGDIB, DKK3, AKNA, ARL4C, SAMD3, DUSP2, TNFSF9, HLA-E, BCL11B, RPL28, RPL27A, PTPRCAP, CXCR4, MYADM, PIP4K2A, PTPRC, CCL4, ANXA1, MT-CYB, MPZL3, ZFP36L2, CNOT6L, CCL5, TC2N, DNAJB1, PPP1R16B, HNRNPLL, AOAH, CRTAM, WNK1, MRPL10, GZMA, TUBB4B, TUBA4A, SRSF7, EOMES, ETS1, APMAP, CD8B, CALM1, HCST, RUNX3, CCL4L2, RPS3, KLRK1, GIMAP4, CD8A, RNF19A, PITPNC1, CST7, RPS27, SARAF, HLA-A, SYNE1, PDCD4, SH2D1A, RBFOX2, TAGAP, PLAAT4, CLDND1, AUTS2, ATP8A1, PPP2R5C, CBLB

Column: ADVS-11-2402242-s001.csv--CD4_Naive_T
Genes (92): RIPOR2, TXNIP, RETREG1, FYB1, LEF1, SCML1, PABPC1, LDLRAP1, SESN1, LSR, CRYBG1, RPL5, RPL36A, RASGRP2, RPS6, EEF1B2, VIPR1, CDC14A, SC5D, PTGER4, CCR7, GPR183, RPL4, IL7R, PLAC8, NOP53, SH3YL1, FAAH2, RPL32, EPGN, FXYD5, TOB1, RPL9, MAL, TMEM45B, WNT7A, RPS13, FXYD7, ARHGAP5, PPP1R2, BACH2, PASK, KLF3, RPL7, ABTB3, FBLN7, SERINC5, APOO, CD40LG, TCF7, THEM4, NDFIP1, TESPA1, RPL22, TMEM123, SELL, ITK, SUSD4, RPSA, HKDC1, INPP4B, FLT3LG, LTB, SESN3, ANK3, PIK3IP1, IL2, AP3M2, RPS20, SMCHD1, AQP3, SORL1, EEF1G, DGKA, MCUB, TNFSF8, TXK, VSIG1, CAMK4, RCAN3, LDHB, CCR6, FAM153A, HPCAL4, KLF2, PFDN5, SPOCK2, CMTM8, CELF2, SARAF, SFMBT1, LEPROTL1

Column: ADVS-11-2402242-s001.csv--CD8_Tcm
Genes (88): IL18RAP, KLRK1, KLRC3, IFNG, PARP8, XCL2, KLRC4, PGK1, XCL1, CBLB, SLC7A5, LCP1, GYG1, EMB, CLEC2B, GNLY, PRF1, CD7, PIK3R1, LAG3, CD69, RUNX3, ADGRE5, AOAH, CLIC3, SLA2, LITAF, ZFP36L2, GZMB, ALOX5AP, THEMIS, CTSW, CXCR4, CD3D, NIBAN1, IL32, NCAM1, CCL4L2, KLRC1, CST7, KIR2DL1, NKG7, KIR2DL3, CCL5, DPP4, SYTL3, RNF125, AUTS2, LEPROTL1, PAXX, SCML4, TGFB1, CCL4, CD3G, ARL4C, FGFBP2, CD8B, KLRC2, GNG2, GPR65, OASL, CD3E, KLRD1, PLAAT4, LYAR, AKNA, IFITM2, TOB1, SYTL2, CD96, PTGER4, PTPN22, GABARAPL1, GZMA, STAT4, CD8A, MATK, JMJD6, SH2D1B, HCST, ID2, RGS9, ITGA1, SH2D2A, HOPX, GZMH, FXYD2, ZNF683

Column: ADVS-11-2402242-s001.csv--B_cells_cluster_2
Genes (72): B9D1, CPNE5, SSR4, JSRP1, ARSA, CLPTM1L, JCHAIN, CHPF, CD79A, SCNN1B, MEF2B, CREB3L2, FKBP11, TXNDC11, SLC17A9, KCNN3, TNFRSF17, TXNDC5, ALDH1L2, PLPP5, SPAG4, XBP1, ZNF215, ST6GAL1, SPATS2, MZB1, CD38, GAB1, FCRL5, BHLHA15, SDC1, RRBP1, SEC11C, TXNDC15, ITM2C, PDK1, GAS6, DNAAF1, TRIB1, FAM174A, PRDX4, SCAMP5, MANEA, H2BC11, RASSF6, SSR3, CADM1, PKHD1L1, FKBP2, PTP4A3, DPEP1, BHLHE41, PYCR1, CRELD2, BMP6, DERL3, CHAC1, DENND5B, PARM1, DCC, TAS1R3, SMPDL3B, ST6GALNAC4, ERLEC1, EIF2AK4, MEI1, MIXL1, POU2AF1, SDF2L1, ACOXL, C4A, SELENOS

Column: ADVS-11-2402242-s001.csv--CD4_Treg
Genes (81): ZC3H12D, CCR6, TIAM1, RYR2, MAGEH1, KLRB1, NEK10, F5, SLAMF1, GK, PKIA, IKZF2, LRRC8D, TNFRSF4, TIGIT, RORA, MFHAS1, AGFG1, CHN1, FURIN, HSPA12A, ICOS, STING1, TOX2, DNPH1, ICA1, BTLA, TRABD2A, TNFRSF18, ECEL1, FAM184A, DUSP16, FOXP3, RBPJ, STAM, PHTF2, ADTRP, IL21, TUBA3D, CTLA4, IL2RA, BATF, THADA, CXCL13, ZNRF1, GEM, VDR, TBC1D4, CARD16, IL12RB2, ZNF282, CUL9, NR3C1, NCALD, PLAGL2, IKZF4, IL23R, PTPN13, FAM174B, ZBED2, FANK1, TNFRSF25, LAIR2, HLF, SNX9, FBLN7, ETV7, IGFLR1, RTKN2, HACD1, PHACTR2, SIRPG, SMCO4, NMB, CCR8, METTL8, CD177, CHRNA6, CORO1B, GNG8, CD4

Column: ADVS-11-2402242-s001.csv--Plasma_cells_cluster_3
Genes (62): CFD, KRT23, GPX2, APOD, SBSPON, CPA3, CSMD1, LYVE1, FOXC2, GSN, CLCA2, TACSTD2, MARVELD3, CXCL9, CLDN1, CST3, SFRP2, SIM2, RELN, HS3ST4, S100A14, CCL2, ANXA8, DSG3, TPSAB1, PLA2G2A, FABP4, TPSB2, KRT6A, SACK1B, KRT15, GRIK3, KRT17, EBF2, RBFOX1, CALCA, FXYD3, S100A2, HLA-DRA, RIPK4, SOX2, CCL21, CCDC190, CXCL14, KRT19, ALDH3A1, CCL8, GRHL2, COL17A1, KRT14, KRT31, MT1M, PLEKHG4B, LGALS7B, KRT5, DCN, FBLN1, LILRA4, KLK5, PTGDS, TPSD1, TP63

Column: ADVS-11-2402242-s001.csv--B_cells_cluster_1
Genes (80): BCAS4, IRF8, GAPT, CNR2, OSBPL10, BCAR3, THEMIS2, FCRL4, TNFRSF13C, TNFRSF13B, SNX8, KCNH8, RASGRP3, HLA-DRA, CR1, ADAM28, PIK3AP1, KLHL14, SYT1, LY9, SOX5, FCER2, MEF2C, RALGPS2, EBF1, BCL11A, LYN, COL19A1, FAM177B, HLA-DQA1, SNX22, NIBAN3, PARP15, BASP1, RUBCNL, EHD3, SCIMP, ARHGAP24, HVCN1, KHDRBS2, STAP1, CR2, FGD2, CXCR5, USP6NL, LARGE1, HLA-DOA, BLK, SMIM14, JADE3, CD22, TSPAN33, PAX5, CD40, CD79A, CLEC17A, FCRL1, HLA-DOB, UGT8, HDAC9, HLA-DMB, CD83, TCL1A, CD72, LY86, VPREB3, CD19, MS4A1, PLD4, FCRLA, BANK1, TLR10, WDFY4, MACROD2, SPIB, POU2F2, AFF3, BTNL9, CD24, CD79B

Column: ADVS-11-2402242-s001.csv--Basophils
Genes (89): ENPP3, CD33, SLC8A3, WASHC1, STXBP6, CTTNBP2, SLC45A3, ABCC4, NHSL3, CPM, CSF1, EPB41L1, MAML3, ST8SIA6, IL33R, RAB27B, ALOX5, KIT, PPM1H, PAQR5, SLC24A3, DYNLT5, TPSAB1, ACSL4, TPSB2, SVOPL, SIGLEC6, RHEX, DIP2C, NRCAM, IL18R1, GALNT6, TENT5A, MS4A2, UNC5B, TMEM233, CHN2, GCSAML, MYL4, CNRIP1, GATA1, GATA2, CPA3, MYO16, GFRA3, PTGS1, ITGA9, LTC4S, SLC18A2, ADAMTS7, GALC, SYCP2L, ZNF704, BMP2K, RASGRP4, HDC, HPGDS, FER, GMPR, PRG2, CALB2, B4GALT5, KCNH2, KIAA1549, MITF, TAL1, TPSD1, LPCAT2, EMID1, ALS2, RENBP, PDE1C, SMIM1, CADPS, CDK15, ADCYAP1, P2RX1, BTK, ADAM12, HS6ST1, MLPH, MAOB, CATSPER1, RAB44, RGS13, NTRK1, SLC26A2, VWA5A, CRLF2

Column: ADVS-11-2402242-s001.csv--Monocytes_Macrophages
Genes (91): PILRA, G0S2, S100A8, CLEC4A, TNFAIP2, EREG, SERPINA1, LILRB3, CSF1R, CLEC4E, GPR84, CD14, CFP, HBEGF, TYROBP, CXCL3, PID1, LILRB4, IGSF6, FOLR3, SLC43A2, CSF2RA, RBM47, RTN1, NCF2, IL1B, CSF3R, LYZ, SDS, MOB3B, MB21D2, APOBEC3A, AQP9, CALHM6, MEFV, S100A9, LILRB2, TGFBI, FCGR2A, OLR1, SLC11A1, HCK, TREM1, MAFB, AIF1, FPR1, SLC8A1, SPI1, RAB31, TLR2, FPR3, MPEG1, TNFSF13, MNDA, KYNU, SLC16A10, DOCK4, EPB41L3, HRH2, NRG1, LGALS2, CD163, IL1A, PLAUR, IL1RN, MRC1, LST1, FGD4, CSTA, FCN1, CPVL, RAB20, LILRA5, ANPEP, DMXL2, SLAMF8, S100A12, CD36, CD300E, MS4A6A, PLA2G7, CD300LB, C5AR1, FGR, CD68, MCEMP1, CXCL8, CLEC7A, MS4A7, HK3, LILRA2

Column: ADVS-11-2402242-s001.csv--Endothelial_cells
Genes (99): PALMD, TM4SF1, MALL, TMTC1, SNTG2, EPAS1, MTUS1, TNFRSF6B, VWF, CYTL1, SELE, RAPGEF4, ECSCR, ROBO4, TEK, LIMS2, SNCG, SOX18, CD34, SPNS2, CLEC14A, ARHGAP29, ADGRF5, GRB10, CAV2, ITGB4, WWTR1, CLEC1A, FGD5, EGFL7, CALCRL, COL15A1, DIPK2B, ADM5, CCL14, NRN1, SELP, IFI27, PCDH17, CDH5, NEURL1B, GNG11, ZNF385D, ADGRL4, THSD7A, ACKR1, CYYR1, NOSTRIN, LDB2, ERG, MECOM, GALNT18, JAM2, RHOJ, CLDN5, LIFR, PRSS23, C2CD4B, CFI, HYAL2, EMCN, RAMP2, RAI14, FAM107A, VWA1, RAMP3, CNTNAP3B, CNKSR3, ADAMTS9, PTPRB, TSPAN7, S100A16, MYRIP, HSPG2, SHROOM4, RNASE1, ADIRF, BCAM, SHANK3, PREX2, CRIP2, MAGI1, AQP1, TINAGL1, TJP1, FAM110D, MMRN2, MYCT1, GJA1, CLEC3B, SLCO2A1, ADCY4, TLL1, NFIB, ESAM, TM4SF18, PLVAP, CAV1, ENG

Column: ADVS-11-2402242-s001.csv--CD8_CXCL13_Tex
Genes (63): SCX, IFNG, VCAM1, NOTUM, ADGRG5, GNLY, WIPF3, KRT83, ASB2, ETV1, IGLON5, CLIC3, ZNF683, DRAXIN, NHS, KLRD1, AFAP1L2, GLDC, KCNK5, MYO7A, KIR2DL4, SRGAP3, GPA33, PDLIM4, ATP8B4, FNDC9, KRT86, LRRN3, ENTPD1, TNFSF4, SNAP47, FSD1, CXCL13, CEND1, PHEX, SLITRK1, AKAP5, KRT81, CIMIP2B, SLC16A8, GZMB, GPR25, KLRC2, KRT80, LAYN, HAVCR2, IL26, TMIGD2, DAPK2, ANXA9, IL17A, REG4, BTBD16, RGS6, FASLG, CARS1, TNFRSF9, NCR1, LAG3, SNCB, TTC24, ZNF469, ITGAE

Column: ADVS-11-2402242-s001.csv--Fibroblast
Genes (98): CRISPLD2, DCLK1, SOD3, RSPO3, FBLN1, AEBP1, OGN, CD248, PCOLCE, FGF14, COL6A1, COL14A1, CCDC80, ABI3BP, OLFML3, ECM1, PLTP, LTBP1, RARRES2, GSTM5, CLEC11A, TPM2, COL1A1, PRRX1, ABCA8, BGN, MXRA5, SVEP1, FBN1, STEAP1, SFRP2, FBLN2, EFEMP2, COL16A1, PLAC9, RND3, COL1A2, TNXB, PDGFRA, C1S, ELN, CTSK, IGFBP6, THY1, IGFBP5, CYBRD1, LAMA2, GPC6, HSPB6, TMEM98, NUPR1, RCN3, ADAMTS2, PDGFRB, DCN, SRPX, COL8A1, PCDH18, FMO2, MRC2, NEGR1, COL5A1, FN1, COL6A3, CILP, BOC, GPNMB, PODN, PRELP, ADH1B, MXRA8, MFAP2, ITGBL1, TCF21, NDN, THBS2, COL3A1, DPT, C1R, SNAI2, EMILIN1, COL6A2, MFAP4, SERPINF1, C3, NR2F1, LUM, COL5A2, CLMP, ISLR, MMP2, LRRN4CL, PDZRN3, BICC1, FIBIN, SLIT2, COL12A1, ANTXR1

Column: ADVS-11-2402242-s001.csv--CD4_Tfh
Genes (100): WDR62, CKAP2L, FBXO43, TYMS, NEIL3, TEDC2, FAM111B, DIAPH3, DEPDC1, NUF2, PKMYT1, H3C2, IQGAP3, SGO1, CCNB2, KIF14, MCM10, ASPM, CDCA3, SKA1, E2F1, FOXM1, GTSE1, KIF2C, CENPF, TPX2, MKI67, CDC45, SHCBP1, CDKN3, CDT1, BUB1B, TOP2A, PCLAF, PIMREG, RAD51, UBE2C, DLGAP5, CCNA2, H3C3, RRM2, CDC20, UHRF1, RECQL4, TICRR, SPAG5, KIF15, TK1, KIF20A, MYBL2, NCAPG, PBK, CDC6, SPC24, ZWINT, KIF18B, KIFC1, H2AC14, CLSPN, CEP55, TROAP, CDCA2, KIF23, STIL, SKA3, E2F8, RAD51AP1, HJURP, FANCI, KIF4A, KIF11, ANLN, TTK, BIRC5, CENPA, AURKB, MELK, POC1A, CDCA5, CDK1, E2F2, ESCO2, H1-5, DTL, CDCA8, PRC1, CDC25A, POLQ, BRCA1, UBE2T, ASF1B, CENPE, ARHGAP11A, HMMR, H3C8, PLK1, KNL1, NUSAP1, GINS2, MND1
